Paper: PMC8663782 (part 6 of 13)
Source: Rummagene, which extracts columns of genes from supplementary tables. Genes are given as human symbols even where the study used another organism, and not in the table's order.

Column: jciinsight-6-152288-s099.xlsx-neut_-_COVID_vs_healthy-Unnamed_5
Caption: Supplemental data set 3
Genes (1041): AGO4, MTF1, DOK1, SERPINB1, NDE1, FOXO1, GRK2, CAMK1D, TFIP11, SCO2, CSF1, LITAF, NFKBIA, CREBBP, FAM219A, SIGLEC10, NARF, SLC2A3, TCEANC2, GNB2, PTPN6, LST1, JUN, JCHAIN, C17orf107, KLF13, BLTP1, ELL2, DCAF8, IFI44L, ARHGAP25, ITPKB, ZNF250, LPIN2, HES4, GTF2I, TNFAIP2, RBKS, ZNF652, ST20-MTHFS, IL18R1, CFLAR, HLA-DPB1, LRPAP1, SLC3A2, EGR2, SMC4, SETD2, EIF1AY, BPTF, STAT6, SMARCA2, ARRB2, PRKCZ, CASS4, FAM193A, LRG1, POLB, DENND4A, AP5B1, CNN2, NIPBL, MARCKS, KHDRBS1, IDS, PNISR, DDIT3, CYTH1, ANXA2, DRAM1, UBE4B, GTF2E1, SLC26A11, IFI44, NSD1, CYBRD1, ISG20L2, LRRC37B, TNRC18, UBN1, H2AZ1, HERC6, PRRC2A, TBL1X, MXD1, IFITM2, OAZ1, OGA, CPD, NEMF, ARF3, MTMR6, MKRN1, CIMAP1B, SLC7A7, NAMPT, ALOX5AP, SCAP, FCER1G, CKAP4, PIK3AP1, ADGRE1, ZDHHC20, PPP4C, TNFRSF10C, ABCA7, CXCR2, TMEM63A, LAMTOR4, HVCN1, TGFBR2, RNF31, AKNA, STAG2, KIAA0513, FUZ, MSL1, GLUL, SET, APOBEC3A, FAM111A, BOD1L1, CSNK1G1, YWHAZ, SRRM1, TUT7, SRSF3, ADCY3, EHBP1L1, MON1B, ITGAM, SORL1, TOP1, KLF6, TUBA1B, SLC25A37, ZFP91, NUB1, SLC45A4, PBXIP1, SEMA4D, RIGI, SON, SRSF7, SLMAP, YBX3, HERPUD1, ARHGAP18, SCLT1, UNC93B1, AFF1, KSR1, MYL12B, JAK2, SQSTM1, YPEL1, MMP25, PROK2, DUSP6, ARHGAP9, ZZEF1, PARP14, ZBP1, CFD, NUDT16, ZC3H12A, SIPA1L1, LIMS1, GGNBP2, PRELID1, IL1B, ACTR2, YTHDC1, CNOT6L, RIF1, ABHD5, METTL9, ALPL, PLEKHG3, INPP1, MRPS15, FRY, FFAR2, F5, POLR2A, KLK13, TRIM38, NUDT3, IER5, AIF1, UBALD2, LYZ, HSH2D, CHD1, ELAPOR1, PPP1R15B, UBC, CSNK1G3, CABIN1, GIT2, IQGAP2, PTPRE, NAGK, GLG1, EIF4A1, EIF1, TNFRSF8, WIPI2, MBP, MYCBP2, SDHAF3, AP1G1, HAL, EMB, HSP90B1, TADA2B, PI3, PHF11, NCOA4, TLR2, SNX27, MPEG1, PLEKHO1, SRRM2, MCEMP1, MAP3K8, PCF11, PACSIN2, KMT5B, NABP1, SNN, SECTM1, EGLN1, SMCHD1, SMURF2, IFIT2, HNRNPA2B1, ZDHHC18, CDK5RAP2, PARP9, ATP13A3, HERC5, LGALS9, H3-3A, WIPF1, LY75, SGTB, CD63, MGAM, ANKHD1-EIF4EBP3, MAP3K5, HLA-B, GIMAP4, ABHD3, PAG1, APOL6, TRIM5, PLEK, SH3BP5, UBR5, PNRC1, VNN1, STX3, MID1IP1, EP300, CLASRP, PDCD4, HCK, SRGAP2, MTCH1, GOLGA4, MAPKAPK3, CSNK1G2, MBOAT7, UBA7, STK10, CR1, SERPINA1, CYSLTR1, MSN, ETV7, ARL6IP5, IL6ST, SLC71A2, GRINA, FCGR3B, KDM5A, DDX3Y, CFL1, HEATR5A, CD53, METRNL, DENND3, OAZ2, SYS1, ZNF331, LY75-CD302, MT-ND1, MAVS, RIPOR1, DEF6, PRDM1, ARID5B, CHD8, FKBP5, ACSL3, DSE, MRPS33, SLC16A3, SP110, PKM, GIGYF1, SAMD9L, TNFAIP3, CEBPB, PIM2, CHKB, JOSD1, ARAP1, PSTPIP2, PPIG, CD58, MAPRE1, BAZ2B, IGF2R, CD44, ATP11B, DOCK8, SARAF, CENPU, ALCAM, DRC7, PBX2, AQP9, UBE2D3, ZNF200, MAN1A2, MXRA7, XPO6, PWWP2A, MAPK14, CMPK2, ZNFX1, TSPO, JADE1, RGS2, HCAR2, STEAP4, AKT1, CTDSP2, MME, MAPKAPK2, CLEC5A, SRGN, TMX4, ZFP36L2, CEP350, KDM4B, CAMK2G, TRIOBP, LAIR1, BRD2, GNPDA1, KPNB1, UPF2, ZNF333, XAF1, ISG20, UXS1, MMP8, BST1, LAP3, RPL22, ARHGEF1, RBM25, TAX1BP1, MAP7D1, CHD4, CISH, KLF4, CSF2RA, CSF3R, ADM, MORF4L2, IFIT1, SETX, CST7, USP19, KLF2, RHOBTB2, ATP2A2, PTAFR, ATG12, USP25, ANKRD44, SREK1, ZNF117, SLC6A6, ST3GAL1, PSMB8, ZNF217, ACP3, WASHC1, LRP10, LTA4H, EDN1, PDPK1, ERVK3-1, IGF1R, MARCHF8, ZMIZ1, KMT2E, GLIPR1, NBPF20, BTN3A2, NBEAL2, NDRG1, SEC14L1, KMT2D, SYK, HLA-A, GPAT4, GPR65, EPB41, TCF25, CNOT2, MORF4L1, ARRDC3, CHST11, THRAP3, CHMP1B, GYG1, PLEKHF2, CYSTM1, SAFB2, PARP12, LRRFIP1, OGFRL1, COMMD8, ANKRD22, ADAP1, RPGRIP1, HSP90AB1, EGR3, SRPK2, MYO1F, CDIPT, MAML3, NUDT5, PKN2, FAM53B, JAML, ADGRE3, RAPGEF2, AMPD2, PGP, TACC1, HSD17B11, TOPORS, JADE2, TNFSF10, TNFRSF10B, RETREG1, ADGRE5, C3orf62, CCRL2, BCL2A1, B2M, CSGALNACT2, APOL2, P2RY13, EEF1D, NADK, M6PR, RBCK1, TIMP1, CDK19, TRANK1, ORAI2, NHS, MAX, KLHL15, NLRP1, IFI6, COQ7, ABHD2, ASPH, CBFA2T3, DOCK5, CAPG, FUS, WBP11, BAZ2A, MDM2, IMPA2, ATG16L2, MEFV, RSAD2, RAB11FIP2, LTB, HSPH1, IFNGR1, PLCB2, RBM33, CLN6, ARL6IP1, FBXL20, RPL4, RPS4X, TGOLN2, IL6R, MX2, LILRA1, DGLUCY, NR4A2, DNAJB11, HIPK3, GMFG, GPR155, PLXDC2, ATRX, BAZ1B, ACOT13, TSN, ABCA1, CHD2, ERV3-1, NMI, PPP1R10, PSMB9, FPR1, MXD3, EXT1, MPPE1, PPIA, LYN, RAB8B, GNAI2, FYB1, CDC42SE1, CASP8, SP100, PHOSPHO1, BTN3A1, GPAT3, CREBRF, LMNB1, VMP1, ACTN4, SLC38A2, SLC43A2, HNRNPD, HNRNPDL, NPC1, FOXN3, SCAF11, IL16, TAP1, PIK3C2A, QPCT, AMD1, KAT6A, ICAM3, ARHGDIB, ADAR, NEDD8, CNTNAP3B, IDI1, PCNX1, TRERF1, USP49, CXCL16, S100A9, GDE1, RNF213, ITGA4, SNRNP48, PNPLA8, COL18A1, BCLAF1, INTS6, BRD4, B4GALT5, LEPROTL1, KIN, NFE2, XRN1, FCGR3A, NOTCH1, SULF2, PLPP3, AMPD3, AKAP13, ARHGAP26, NCOA2, UTRN, SSH2, TRA2B, H1-4, MACROH2A1, EPHB6, RBPJ, NRM, PHIP, OAS3, PPM1F, DIS3, LYSMD2, IFIH1, VPS37B, VNN2, NCOR1, RNF24, HAPSTR1, HILPDA, RNASET2, STK17B, TXNIP, PACS1, GSK3B, SLA, CEP63, LPP, MICAL2, COP1, ZNF281, SMAP2, SPEN, S100A6, HSPA1B, RAD23B, IRF7, EMILIN2, PNPLA1, MYO9B, SGK1, NAAA, TBC1D2, MARK2, HELZ2, HSPA1A, PXK, PLIN4, FGL2, ERN1, STK24, FOXO3, PGD, SLC15A4, RHOQ, MYL12A, HMGB2, PLCL2, LMO2, DUSP22, GAPDH, XBP1, PLSCR1, IFIT3, MLLT11, GGA3, TAGLN2, DAPP1, SAT1, BCL6, AIM2, ETS2, CTSD, RALBP1, CLIC1, ITPK1, ZNF669, SLC2A14, BASP1, SAMSN1, SLC12A6, MYADM, HS3ST3B1, RPGR, ATXN7, ITSN2, PRKD2, LASP1, CYP2W1, CCR3, EMP1, FAM133B, RMND5A, S100A12, PPP1CA, RNF44, CXCR1, SRF, HSPA6, SEL1L3, LGALS3, JARID2, CDC123, NFAM1, RAB10, RAB11FIP1, IER2, STK26, CDCP1, APOBEC3B, PPT1, PARP8, IER3, GCLM, MKRN2, ATP6V0B, RIT1, ARID4B, ENO1, TMCC1, MED6, PLP2, ITGAL, TRIM22, TLR4, TOPBP1, MARCHF6, RPL10A, ZCCHC2, PPP1R12B, STK40, TLE3, CD69, MNDA, TM4SF1, TLK1, ANKRD11, YPEL3, EIF2AK2, CALM2, MAP3K11, PPP4R2, KIF27, CYLD, VSIR, PLAU, UBE2L6, OSM, UTY, CUEDC1, ACSL1, ANKRD17, RAF1, MIDN, SEC62, TCTN1, VCPIP1, CD4, HLA-E, KDM6B, USP15, RBBP6, TREX1, RACK1, KRT13, CAPZA2, CYTH4, KLF7, PAK1, IFI16, HDAC5, PSENEN, LIMK2, NFYA, MPHOSPH8, MLKL, CCNY, SPTBN1, PGGHG, RABGAP1L, CARS2, SIRPA, PHF20, F11R, FCGRT, REL, TDRD7, MAN2A2, RPS28, PDAP1, TRPS1, CDKN1B, FOS, C9orf72, C5AR1, CEACAM4, APLP2, MTHFS, SELL, RPL37A, SH3GLB1, MAFG, RPLP0, IL1R2, CNBP, HECA, CTSS, PLIN5, LBR, IRF1, PREX1, RUNX2, LTF, STK11, MEPCE, HLA-F, TRPM2, MT-CYB, CIRSR, PTGS2, PSME1, NOTCH2, ID2, SAMD9, MIMS1, IFFO1, CD177, S100A8, PPTC7, AKAP9, GAB2, TLR6, MAP1LC3B, PCYOX1, SCPEP1, PIK3CD, RASA2, GM2A, UBE2S, LYST, ALOX5, NAPA, TNRC6B, CPPED1, FNDC3A, CSK, CNPY3, FRMD4B, TRPV3, INKA2, HEXIM1, GOLGB1, CCL3, DDX5, TGM2, UPP1, SYNE2, TTC3, HLA-C, PABPC1, CAB39, TAP2, BAP1, S100A4, TMEM123, TREM1, GNA13, IFITM3, MAPK6, PCTP, STX11, GAB1, CNIH4, PDS5B, CDKN2D, PLIN2, ACTG1, DDX21, IL17RA, DNAJC25, HPGD, RERE, LCP1, PFKFB4, BTG2, KRT6A, NSD3, DDX60, CBX6, POR, REC8, FOSB, HCAR3, VIM, WASF2, PIBF1, BAIAP3, CLEC7A, BCL2L11, LGALS8, OSCAR, TYMP, MX1, CEP43, IL18RAP, BTN2A1, ARHGAP31, FMNL1, TMEM164, CYRIA, SLC44A2, RICTOR, PTPRJ, TBC1D1, BATF, STAT2, PYGL, RBM39, LLPH, DDX3X, ALPK1, NCF1, ATG3, TGIF2-RAB5IF, TRIM25, TDP2, SH2B3, TASL, HK3, BEST1, FAM53C, FOSL1, SRGAP2B, TSC22D3, WLS, FLOT1, ACTB, BRD3, CCNI, TNFAIP6, CYP1B1, TMEM154, ANKLE2, FCAR, SEC22B, GBP2, TMA7, VEGFA, EEPD1, RILPL2, ISG15, PSMD12, UBAP1, GPBP1, AGFG1, CD109, PSME2, SLPI, HERC3, SUSD6, TET2, RALY, CCM2, SRSF5, CCNH, JAK1, HIF1A, YPEL5, DEK, TMSB10, RRM2B, TUBA1A, TPR, PPP1R9B, ZC3HAV1, SDHB, MS4A6A, NCOA1, PRRC2C, TRIM56, PHC2, FCGR2A, COTL1, ATF4, IL13RA1, PML, CNTROB, CD55, CHI3L1, ATP6V1B2, CALCOCO2, SPRR2E, ZFP36L1, TMEM259, JMJD1C, ARHGEF40, SPAG9, RARS1, EXOSC4, CSRNP1, OAS2, GATD1, CCNL1, GLT1D1, TPI1, JUNB, CBX7, MBNL1, RPS6KA5, VSIG10, ATP6V1C1, VAPA, ZNF843, RPS16, CATIP, LSMEM1, SERPINB8, TES, IRAK3, IRAG2, BTNL8, TFRC, HAS1, PECAM1, CCL3L3, RNF216, DYSF, FPR2, G0S2, FOLR3, BRCA2, RCSD1, CNTNAP3, UBR2, PTP4A2, MCL1, GBP5, DTD1, SFPQ, TACC3, SRXN1, EFHD2, RPS9, USP4, ARID4A, ICAM4

Column: jciinsight-6-152288-s099.xlsx-neut_-_COVID_vs_healthy-Unnamed_15
Caption: Supplemental data set 3
Genes (14): SEC14L1, TAGLN2, IFI16, ZC3HAV1, HLA-B, CSGALNACT2, DUSP1, FAM107B, MX2, HLA-C, METRNL, EIF2AK2, H3-3A, NABP1

Column: jciinsight-6-152288-s099.xlsx-neut_-_COVID_vs_healthy-Unnamed_20
Caption: Supplemental data set 3
Genes (1347): DOCK4, FLOT2, ATF6, TAX1BP1, BRI3, BCL2L2-PABPN1, SRP54, BZW1, HNRNPD, DNAJB9, ZRANB1, PNISR, SEPHS2, CMIP, RAB11FIP1, TNFSF10, TSC22D4, ATP6V1B2, SKI, TET2, PLEKHO2, NDUFV2, LCOR, BRAF, SDCBP, CLEC7A, ZNF606, PLEC, ADPGK, SLC7A5, PRRC2C, MAPK8, CDK5RAP2, DGAT2, UBR5, WSB2, TAGLN2, IL6R, NAPA, CSRNP1, MAP4K4, ICAM3, STAT3, ATG16L2, VEGFA, YBX3, SIK3, CAST, DCAF5, SPDYA, PLSCR1, RPAP2, GK, HNRNPH3, ZMIZ1, ARRDC2, WBP2, FTL, MED15, FOXO3, ARPC2, SVIL, NFATC2IP, TAP2, TKT, RILPL2, ADCY2, BRWD3, FLOT1, SUSD6, CERK, DHX40, SGTA, GNL1, SLC16A3, AKIRIN1, IRF1, DDX3Y, CLEC4E, GMEB1, TACSTD2, APOL6, CORO1A, ZHX2, BNIP3L, AGFG1, PABPN1, IL1B, HDAC5, OGFRL1, MAP2K7, PLK2, GAK, ZNF641, UBE2L6, MYO1F, TPT1, BAZ1A, TRPM2, ZNF354A, UBE2B, SUN2, MIER1, MICAL2, PSEN1, NRAS, S100A12, SLK, CEBPB, MCL1, TOR1AIP2, TNRC6B, TREML2, TMEM70, CYP1B1, REC8, KPNA4, FOS, GADD45B, SLC38A2, NIBAN1, SEC14L1, TMEM164, LCMT1, FBRS, KDM3A, LPCAT2, DOCK5, POLA1, RBBP6, HDAC4, TSPAN14, DRC7, LSP1, LARP7, ZYX, TUBA1A, SCO2, SNX20, TNFRSF14, ARRDC3, ALPK1, RASSF3, ARB2A, TLR8, MKRN1, ICAM1, CAMKK2, PPARG, HNRNPUL1, SPART, FCAR, TMEM259, BATF, SYNE2, INPP5D, USP15, CNOT2, ITGB2, STK4, ZFP36L2, CTSB, NECAP1, PPTC7, ATP6V0B, PPP1R9B, GRN, EIF4G3, HIVEP2, CSF2RB, TPR, CNBP, PPP1R12A, SPRR3, PPP1CB, ITGA5, IL6ST, IL1RN, SULF2, VPS37B, GPCPD1, PLIN5, RBKS, RIPK2, HCAR3, TYMP, TSC22D2, KRAS, SARAF, SPEN, UBE2Z, LDHA, EVI2B, TOM1, LARP4B, ANKRD11, ZBED11, GIMAP4, PDPK1, RAB35, ESCO1, SPHK1, OAT, ATG2A, KLF16, NCOA4, SLC11A1, PTPRE, RHOF, NUP98, PDK1, TMEM273, SNAPC1, PGS1, UBAP1, ALCAM, MYH9, RAB22A, NBPF20, CARD16, FAM133B, MPP1, EGR3, ZNF316, HELB, WDR1, RBM5, DDX39A, RNASEK, NANS, NSRP1, CHST12, PRRC2A, RPS9, KANSL3, ABCG1, WIPF2, PRELID1, PGGHG, USP8, HNRNPA3, DNAJB6, DDX3X, HIC1, MYO9B, GLA, SFPQ, APC, EEF1A1, ARK2N, GOLGA4, SAMD9L, FKBP15, CENPU, MARCKS, YBX1, SDF4, RPGR, ISG20L2, MEFV, CEP104, HCAR2, SNX14, IL1RAP, TMSB4X, GBP7, KDM7A, EPG5, SLC43A2, S100A9, CNOT4, SPAG9, COTL1, BCL6, EEF1D, CAMK1D, HMGCR, DSC2, CHD1, ELF1, RPS2, EP300, PPP2R2D, CDC5L, TBC1D22A, IFI6, ADAR, AP1G1, SLC16A5, GNAI2, MAFG, CD46, PPP4C, P4HA1, DNAJC25, KLHL15, RNF141, PPP1R15B, STK10, RBM8A, NOTCH1, TCF25, PSMB9, CHST7, RARA, H3-3A, PHF1, IVNS1ABP, GPBP1, SHKBP1, PPP1R10, CD93, CMTM6, ARHGEF2, SLU7, LONRF1, LRRC59, HAL, JAK1, MAPK13, HNRNPK, IQGAP2, IRF9, CSDE1, ZNF292, MFSD12, NT5C2, TXNDC11, CHSY1, SERPING1, CD63, NUFIP2, IST1, DDX17, GSTO1, SORL1, NRBF2, CD44, ODC1, RNF130, PAIP2, PTK2B, TMBIM1, HBP1, LRRFIP1, ARID4B, INTS6, TLR4, NEU1, PLEKHA2, TRIM56, KARS1, MYLIP, SAMSN1, MIF, FCGRT, ATP6V0C, TNFRSF1B, DEK, DDX43, FAM168B, DOCK8, PNPT1, GPR65, NADK, CD177, HLA-C, KDELR2, PDE4B, KRABD5, LPIN2, BTBD19, XRCC6, DYNC1H1, LMTK2, MYADM, SF3B1, RAB20, TRIB1, FNDC3B, BCL2A1, SIPA1L1, RBM38, LPP, GRB2, ENY2, HLA-B, SRRM1, ADCY3, S100A4, DNAJB1, MIDN, IER2, RBM47, ALDOA, LRP10, PYGL, LCORL, UTY, PHACTR1, PARP14, NFAM1, ZKSCAN8, VASP, SLPI, OSER1, SRSF7, PLEKHM2, HS3ST1, MAN2A2, EXOC8, INO80, KREMEN1, EIF2AK3, GEN1, EFHD2, VRK1, SLA, KLHL6, SPSB2, KMT2B, CHMP1B, SDE2, MAN1A2, LASP1, PIK3R5, EHBP1L1, CIB1, EGR2, CHKA, MAP3K8, STAG2, SCARF1, PSMD2, MT-CO2, HBB, PNRC1, ASAH1, ANKRD12, AKAP8, LSM12, WDR26, QPCT, ATF4, SPCS2, GPR82, C17orf107, PPP1R12C, ABCF1, ATP6V1G1, CAMKK1, DAPK1, MATR3, RNASET2, SLC6A6, KDM6B, USP32, ACBD5, ETV6, ANXA5, FLNA, PPP4R3A, CREBRF, MAP1LC3B, PER1, TRIM39, SEMA6B, TNFRSF9, OTULIN, CDH23, RELB, PER3, UBASH3B, IRF2BP2, PREX1, TCF20, HCK, SNX27, ISY1, CDKN1A, DENND5A, HNRNPDL, CLIC4, THEMIS2, E2F3, ASPRV1, LYN, DENND4A, GBP3, TINF2, MKNK2, LYSMD2, STAT5B, FOSB, WIPF1, PSME1, VPS13D, PTGES3, RHEB, MGAT1, CHD2, CTSS, TRIM69, BMP6, CXCR1, JUND, ITPK1, SIGLEC10, SPP1, CLPB, ATG12, SAT1, HNRNPU, FCGR1A, EID3, MID1IP1, CD83, GLG1, C16orf54, IFNAR2, HES4, ARRB1, RALGAPB, DNAJB12, SERTAD1, UQCRC2, VPS26A, GADD45G, LAPTM5, TUBB4B, MORF4L1, RLF, RNF149, JUNB, MTF1, NEMF, RNF103, CHI3L1, ADD1, TBL1XR1, KIDINS220, NFKB1, UVRAG, GRK2, PCF11, ZNF654, IPMK, IFITM10, ZMAT3, NFKBIA, SREBF1, TMF1, MSN, ARL5B, TFRC, CREBBP, GLT1D1, KLHL21, SRRM2, BOD1L1, OLR1, GOLGA2, EPS15L1, RBM25, SETX, ZBTB21, SRGN, ARL8B, CCNY, KDM4B, SLC9A4, CD55, SYF2, UPP1, ERGIC1, ZFAND3, GPR84, LMO2, TBC1D15, ADPRHL1, S100P, WDR45, JAZF1, AFF4, LPCAT1, HEXA, SECTM1, IL18BP, CYBA, GBP2, NPIPB4, STK40, MLKL, B4GALT5, RASSF5, MIDEAS, SFI1, ADGRG3, UBR2, KCMF1, RALB, TRAF3, ACSL5, ARHGEF40, TSC22D3, ERO1A, BRD4, RNF11, ANKRD17, PPP6R1, PATL1, SIRT1, TLE3, ZC3H7A, IL13RA1, SLC15A3, CASP5, SPI1, SLC25A13, AMPD2, ACSL1, EGLN2, ATP11A, SLC9A8, S100A6, ZBTB1, PSMB3, PARP9, TPM3, RICTOR, VSIR, CTBP1, MAP2K1, KBTBD2, GLRX, EGR1, TET3, CYFIP2, CCNL1, SGPP2, MEF2D, UBE2D3, HSP90AB1, NARF, PXN, CCL4L2, VAV1, SLC20A1, INPP4A, CHMP4B, AGAP3, MAP1LC3A, CSNK1D, CSNK1G2, RTN4, VPS9D1, PDXK, ETF1, GPR155, CACNA1E, ACTN1, EML4, ZNF516, DUSP16, NABP1, DTX3L, USP9X, MNMIP1, HDGF, CFL1, ZFP36L1, MLF2, PRPF40A, IRS2, CHST11, METRNL, PSAP, USP7, VDR, KCNAB2, NXF1, GBP5, LCP2, PECAM1, FNBP4, DDX5, P4HB, CALCOCO2, CPPED1, JMJD1C, EDEM1, RESF1, FGR, EIF4A1, RAB5B, YTHDC1, GBP4, LRRK2, ELOVL5, MAVS, KLF4, PPP2R5C, RNMT, GNA13, CSF3R, BST1, MAPRE1, KMT2E, GOLGB1, PDIA6, BAZ2A, SHOC2, PACSIN2, TCIRG1, TAP1, HAPSTR1, ARIH1, LMOD3, SLC25A37, HNRNPA2B1, ST20-MTHFS, PUM2, CYTH1, LILRB2, NDEL1, FRY, SMCHD1, PPP2R2A, PCBP2, UNC93B1, ZNF117, PLEKHM1, KPNB1, FOLR3, TRIM38, DOK3, MAGT1, ADIPOR1, PTMA, PTAFR, TOP1, HEXIM1, PHF5A, SIGLEC5, DHX9, RIF1, CDC42SE1, PSENEN, DDX18, CD48, SMURF2, LIMK2, RB1CC1, TLN1, PTPN6, ORAI2, IER5, MPDU1, MBOAT7, N4BP1, TOR1AIP1, SMCO4, DDX6, SNN, NIPBL, HMGA1, XIAP, B4GALT1, DAPK3, ACTR2, ZNF331, PPIA, SART3, PRKDC, TPP1, LACTB, ICAM4, ASXL1, LRG1, IFRD1, KDM5A, FUS, ZNF207, KLF6, HSPA1A, EGLN1, ENO1, PAK1, P2RY8, IGF1R, ZDHHC20, CD53, PSMC6, APOBEC3A, PDLIM7, CHCHD2, CAPZB, SF3B2, FOSL2, TNFRSF1A, CRNKL1, ARPC4, STX3, AMZ2, HPCAL1, LTBR, DENND3, YWHAQ, GABARAPL1, SGTB, MDM2, MAP3K2, ISG15, RHBDF2, PDIA3, GNB2, SLC35E3, PDK3, CDC42, IFITM2, WASF2, TSHZ3, PLK3, TTC39C, DDIT3, SLC45A4, EIF4G2, AKAP13, RNF185, DAP, UBC, NLRC5, OSBPL8, RELT, HMCES, TAPBP, CCDC59, RBM7, PDGFA, SH3BP2, BTG1, RTF1, SELL, GLIPR1, METTL9, CYTH4, SOD2, LGALS8, IDH2, SQSTM1, APBB1IP, PTBP1, EPSTI1, RAPGEF2, TREM1, GDI1, ACTN4, CCR1, CYLD, XPO6, GCC2, CSGALNACT2, ELL, SRXN1, INKA2, LITAF, CAPG, PLIN2, CIRSR, CFAP45, RAB5C, VMP1, RBM3, ERI1, FBXO33, GNB1, B2M, BCL3, HMGXB4, YPEL1, ARAP1, DNAJC3, HLA-DPB1, KLHL18, REL, FERMT3, ZEB2, ARID5A, WAC, CCNQ, SREK1, TBC1D30, RNF19B, MAPK6, GRK6, GLIPR2, ARHGDIB, BLTP1, DAZAP2, FRMD4B, SNX10, PROK2, LDLR, ETV7, HDAC7, IGF2R, KATNBL1, ORAI3, RAF1, CKS2, PTPRC, RASSF2, GLUL, CEACAM5, BID, NCBP3, ZC3H15, CWC25, DERL1, B3GNT5, DTNBP1, DDX21, RAC1, TNFRSF10C, PPIF, SOCS3, PMAIP1, PHF23, TGIF2, PRXL2B, SON, BACH1, RHOQ, RASGEF1B, RIPOR1, ACVR1B, NEDD9, PLEK, STAT5A, FFAR2, ARF4, CERS2, IDS, BIN2, MT-CYB, ARHGAP45, SRSF3, PI3, TMTC1, ZNF230, ARHGAP26, ALOX5AP, MED25, NUCB1, MLLT11, CRTC2, NOD2, KLF2, HSPA1B, YPEL5, LYST, ARL6IP1, NSMAF, SCEL, BLOC1S6, HSP90B1, MNDA, NRDC, GNG5, SNX18, PPIAL4G, MORF4L2, CLIC1, CHST15, TNFAIP2, SEC24A, ATP2A2, FURIN, ATP1A1, NHP2, STAT1, HES1, CLK1, RGS2, EMP3, STX4, CDC42SE2, BMAL1, FPR1, SLC3A2, IL1R1, TLCD2, EMC9, ARID5B, ERN1, DUSP1, ITM2B, TCF7L2, TAB2, ALYREF, CYBB, KRT13, ITPRIP, KMT2C, ANKDD1A, EWSR1, BHLHE40, ADGRE5, AP5B1, UPF1, ATG13, SP2, HILPDA, MOAP1, VNN2, ZNF267, CYTIP, ATP13A3, CDC50A, ID2, SERPINB1, OAZ2, AIF1, RANBP2, CTDSP2, IFI27, MARCHF6, SELPLG, HECA, MGA, SH3BGRL3, WASHC2C, HLA-A, PPP2CA, IQSEC1, MX2, H3-3B, NR4A2, ARPC1B, NBPF19, CD300A, TECPR2, CCDC9, DOT1L, RSAD2, PRMT2, SRSF2, HNRNPH1, RPL4, NLRP1, SFSWAP, JOSD1, ELL2, THRA, ATF3, AKAP17A, YY1, LCP1, SEMA4D, PURB, ZC3HAV1, RAB2A, TRPM7, CASP8, CBX3, RNF24, SPTY2D1, JMJD6, MBP, RBM23, TMEM154, SUPT5H, PAFAH1B1, RUBCNL, YOD1, ZNFX1, RPN1, RBPJ, MRPS15, CTBS, PBXIP1, HSP90AA1, TFIP11, NOP10, NR1D2, AGO4, CR1, UBXN1, TBK1, CCDC71L, RALGDS, PSMB8, TBXAS1, ZNF410, LY75, DHX36, XPO1, ARRB2, PTP4A2, PTPRJ, SMG1, SSH2, BTN2A1, GAB2, WARS1, CCNK, UBALD2, S100A8, C5AR1, TIFA, CXCR2, MON2, FGD4, RBM39, PPP1R15A, TXN, TBC1D14, KHDRBS1, GCH1, TMEM185B, SECISBP2, SMAP2, TRIM25, CALM2, SIRPA, GKAP1, POLB, SIAH1, NINJ2, CSTA, SBNO1, CENPL, G0S2, CSNK1A1, SYNCRIP, IMPA2, PRDM2, SLC35B2, TLR2, MAFF, ZEB1, AFF1, BLOC1S2, ERLIN1, EIF5, LONP1, ADGRE3, SRSF6, ABHD5, RAB21, TGFB1, LYZ, HLA-F, SLC39A8, UBE2M, CXCL16, CTSD, ANKLE2, EIF4H, H3-5, PELI1, TMEM170B, IQGAP1, RPL17-C18orf32, DRAP1, KCNJ3, GYG1, PSME2, MYL12A, UBE2J1, TUT7, STX11, BCLAF1, PELI2, BEST1, PHF13, ZNF200, CHD3, ANKHD1, HLA-DRA, SCAF11, EIF4A3, SRRT, GUK1, RALBP1, MAFK, MX1, PTPN7, PPP1R3B, F11R, ITSN2, FEM1C, MAPKAPK2, TIGAR, FCGR2A, CHFR, ENTPD1, CFLAR, NUCLEOLIN, MSRB1, CATIP, PIM3, UTRN, AKAP9, MMP25, SZRD1, SLC2A3, IFNAR1, RPS6KA1, ELF4, RNF13, RAC2, IFI16, ISG20, ITGAX, BCL7B, RIPK1, RABGGTA, SLC44A2, LAP3, PGAM1, PSCA, HLA-E, DNAJB11, ABHD2, IL18R1, MAP7D1, VCP, PHF20, H2AZ1, JARID2, GOLGA3, DIABLO, CHD4, HCLS1, EIF1AY, MPEG1, ARFIP1, HNRNPM, CAPZA2, DGLUCY, SUPT4H1, ABTB1, PCBP1, ARHGAP25, PLXDC2, SMARCC1, TGIF1, VEZF1, BTG2, IFNGR1, SRSF5, ACIN1, FLAD1, RMND5A, PIM2, XRN2, TRIP12, H2AZ2, TPD52L2, PHF3, MIMS1, TGOLN2, HK2, CXCR4, EIF1, SLC12A6, TRA2B, CYRIB, CD36, HSD17B11, PDCD4, RHOA, MSL1, SBNO2, SKAP2, TRANK1, LMBRD1, CDC42BPG, RELA, CPEB4, NCF1, SLC15A4, ATOSB, OAZ1, TGM3, APOL2, ANXA2, ZC3H12A, PSME4, CSK, TMEM71, PABPC1, DNAJC8, PLP2, SERINC1, MCFD2, HNRNPF, TANK, CNN2, NUDT5, MLLT6, BRD2, SERF2, CCNL2, ST3GAL1, COXFA4L3, TLK2, BPTF, SIRPD, PLIN4, KLF7, CELF1, DNAJA1, ENSA, PHC2, USF2, MTHFS, FTH1, STRAP, KRT23, IFIT5, UXT, ZBTB7A, ECE1, RNF139, AMD1, RAPGEF1, SYNRG, FNIP1, SLC25A3, SRF, UBE2R2, MS4A6A, PGK1, TMEM127, TXNRD1, C3orf62, SOCS4, PITPNA, BRD1, PPP1R18, ARF1, MR1, SLC23A2, MTMR14, ZDHHC18

Column: jciinsight-6-152288-s099.xlsx-neut_-_fluA_vs_healthy-Supplemental_File_3_Cell_Subtypes_All_Donors
Caption: Supplemental data set 3
Genes (996): UBXN4, CSTB, WASHC2C, KLF2, ARRDC3, TRIM14, PLAC8, ATF4, FBXO28, CCRL2, CD177, MBP, RBM44, F5, MNMIP1, CEP170, TXNL1, CHD1, LNPEP, RALGDS, LBR, BCL2A1, MNDA, MFNG, ICAM3, ARHGDIA, FBXO38, ABCA1, N4BP1, SCAP, CFL1, ASPH, CORO1A, TRIB2, MGAM, EIF1, R3HDM1, DDX43, MEF2A, APOL6, HERC5, QTMAN, IFI44L, SREK1, SAMD9L, H3-3A, DDIT3, POLR1C, KIAA0040, TXNRD1, EHD1, FBXL13, CCL4L2, PLEKHM2, PPM1K, CISH, ST20-MTHFS, RNF213, MMP9, DNAJB11, S100A6, EML4, GBP3, ADPRHL1, HBD, MAPK6, XRN2, DNAJB9, FRAT2, IL1RAP, C1orf162, ATP1A1, TLCD2, GNB2, ANAPC5, ACSL5, ATP2B1, HLA-DQB1, RNMT, HNRNPU, ZFP36, CXCR4, SKIL, TRIM26, CREB3L2, CHST12, FTL, NECAP2, RIPOR2, RNASE6, CHURC1, FAU, LGALS3BP, NFKB2, SECTM1, FKBP15, TRAF1, TMSB10, ETF1, STK40, YPEL5, SRSF2, PLIN2, KDM4B, SEC31A, IRAK1, NCOA7, RPGR, PLAU, DNAJC8, PLIN4, TPP1, PACSIN2, PSME3IP1, MED6, CXCL10, PDZD8, ADAR, TNFRSF14, GBE1, NFKB1, SYNE2, VIM, PIP4P1, RPL30, BIN2, HRH4, RNF145, CISD1, PARP10, COQ7, STAT4, NIN, AZI2, CAMK1D, TNFAIP2, AIF1, VNN1, B3GNT2, PTAFR, HNRNPF, MAP1LC3B, HEMK1, UBE4A, LYN, RMND5A, LEPROT, METTL2A, ACTG1, HSPA6, FCGR3B, CD55, LAMP3, ACSL1, S1PR1, CARD6, C9orf72, TAX1BP1, NINJ1, TFDP1, FRMD4B, RNASEK, CPPED1, LMNB1, OSTF1, GALNT3, BID, SERF2, RALBP1, ANKRD13A, SIGLEC5, POLB, INSIG1, ARRB2, SEC14L1, FCAR, SLC15A3, PPIF, MIF, CREBRF, EGR3, TREM1, DHX58, MIDEAS, JMJD6, EMC9, TRPM7, COXFA4L3, DSP, LY6E, HMGB2, UBC, TRAF3IP3, RSAD2, LCP2, SLFN5, MVP, SAP30, PJA2, CDKN1A, KIAA1143, PLXNC1, SMC5, RIN2, RAB21, NAPA, CTSL, SPP1, FOS, SLC25A37, HS3ST3B1, RIN3, FCGR1A, ADAM19, SQSTM1, SH2B2, GALNT6, EEF2, NFXL1, NR4A2, LAIR1, ATP6V0B, CLEC5A, DUSP1, DDX39A, H2AZ1, WAS, SOCS3, PADI4, SIGLEC1, PARP9, PDIA3, MAFF, PTPRJ, ZBP1, IFITM3, MIDN, CCNA1, OAS3, CCL4, LDHA, TMEM192, SMG1, CNTRL, KPNB1, HNRNPA3, MPDU1, ERBIN, NFKBIA, PPP4R1, CSGALNACT2, KDM6B, RBPJ, HNRNPD, SNRPD2, ARGLU1, HCAR2, SP140, DIAPH1, CEACAM1, ATG16L2, AHCYL1, HLA-B, ANKRD22, RASA2, SPATA13, TBCA, ST14, SAMD9, SRGN, SMARCC1, LTB, SPINK1, USF2, RPL41, ARHGAP30, ZDHHC20, IFIT1, CCND3, RBM5, TOR1B, CDK5RAP2, TAOK1, EIF4A1, TNFSF13B, ATF6, DUSP14, CHMP4B, KATNBL1, ZNF316, CCR1, CAST, GPCPD1, OTOF, SERPINB9, NAP1L4, SLC22A15, WDR45B, SNRK, NCKAP1L, FCGR3A, CSNK1G2, MX1, HNRNPUL1, STK10, PTP4A1, SNAPC1, AGAP3, CLEC12B, TFRC, CBL, ERI1, ADCY7, NIBAN1, PLEKHO2, PTEN, LHFPL2, VAMP5, CALHM6, CD164, MOB1A, CMTM2, BCL3, FCER1G, XAF1, PNPLA8, LRG1, ANGPT1, HCK, JAK2, TK2, PML, DNAJC25, TXN, SLC3A2, FBXL5, RB1CC1, PPP1R3D, RBM3, CST7, HK3, RLF, GNAI2, DUSP2, SREBF1, PTMA, ADORA2A, CXCL1, PFN1, PI3, ZC3H12C, SGK1, EIF5, GALNT14, LYZ, SYTL3, ADCY3, CACNG8, QPCT, GOLM1, ZFAND3, ACSL4, GADD45B, RUBCN, ISG15, SET, AMDHD2, RIGI, NME8, LPGAT1, NCF2, TOR1AIP1, PLAUR, MYD88, CEP350, DACH1, KAT2B, DDX3X, HK2, IFI44, MCEMP1, CKLF, HBB, CATIP, EIF4A3, ZNF217, NARF, LRRK2, TMSB4X, HHEX, KCNJ2, SLC2A3, VCL, MYO18A, CEBPB, JAK1, ANXA2R, XRCC4, PRDX5, KLHL6, ZMIZ1, H2BC21, DOCK4, CEBPD, BCL6, PNPT1, HNRNPM, BTNL3, TCIRG1, ZNF608, EIF2AK2, ACTB, SUSD6, OAS2, TBC1D8, CKAP4, MSL3, PLSCR1, BTBD19, TAPBP, OLAH, CFAP410, ELF1, MAPKAPK2, HM13, GUK1, FLI1, CRTC2, RNASET2, ANO6, SRSF5, FCGR2C, HACD4, KSR1, JUNB, TLR5, MUC16, RBM39, CCNY, ELAPOR1, MAGT1, ICAM4, ACOD1, TRA2B, DDAH2, ITM2B, RHOF, CSRNP1, HELZ2, GBP2, SLAMF7, GK, LY96, IER3, IL18BP, ABCG1, RNASEL, CD69, PIK3CB, LSP1, DEGS1, PLP2, IFNG, MKNK1, H2AC6, MOAP1, RANBP2, RPS10-NUDT3, PTBP3, RPS26, MED13, MEGF9, FKBP5, UBE2J1, LYSMD2, EEF1A1, HSP90B1, DCAF12, SEC24A, EXOSC4, HYCC1, NLRP1, CYP1B1, ARHGEF40, DDX18, PLK3, FPR2, DAAM2, MGLL, SPG21, ALDOA, CAPG, POLR2E, TOM1, FUS, ITGB1, TMEM259, EWSR1, DRC7, IL33R, SENP5, KCTD12, RP2, CAB39, IVNS1ABP, INPP5K, PADI2, KIAA0319L, MMADHC, TNFRSF8, IFIT5, PROK2, C5AR1, GALM, IGF2R, GLRX, PRKCB, RPS9, EFHD2, FFAR1, ZNF668, ZBTB38, FTH1, CMTM3, MT2A, CLEC12A, POR, SFPQ, CNP, GBP1, RALGPS2, IL1R2, TPT1, FHIP2A, SYNE1, ZCCHC2, UBTD2, HPGD, BLTP1, IFIT3, USP3, ATP6V1D, PDK1, TLR4, BNIP3L, PGGHG, MORF4L2, C1GALT1, ZNF724, CXCL16, ANXA1, IL18R1, FRMD3, TBC1D15, SRRM1, NAGK, CIRSR, YPEL1, CD44, PNRC1, SHISA5, METTL9, ALOX5, IL15RA, ZNF117, PPP4C, TNPO1, CD58, LAT2, MBOAT7, HNRNPLL, CD163, ARAP2, ABCD1, CSDE1, VNN2, GNA11, SPATS2L, PHACTR1, IDS, GLUL, RAP2C, JMJD1C, CR1, APAF1, SERPINB1, ISG20L2, WSB1, DARS1, ARHGAP24, TGFBR1, VEGFA, CYBA, IFI27, EGLN2, RAB31, TRIM22, RGS18, ZNF268, SLC20A1, SCARF1, AKAP8, IFITM1, TRIM6, SRRM2, DNAH17, EIF4E3, SPG11, KIF1B, TTPAL, BATF, PHF20L1, ASF1B, SFT2D1, SPAG9, MAP4K4, ID2, STK17B, MOB3C, IFIH1, MTARC1, HMOX1, PHF12, TRIM25, TENT5A, CHD2, QRSL1, ABHD17C, CARD16, ERO1A, TPI1, SLC24A4, NABP1, TMCC3, SIRT1, ARF1, KLF4, TAGAP, FNDC3A, RPL21, IFIT2, H2BC18, IL1B, CNOT2, CAPZA1, EHBP1L1, PPM1F, DDX17, LEMD3, RPS6KA5, RPS2, MAP2K6, PSME1, INTS6, CCL3, SNX10, MBD1, SPTLC2, ARID5B, BAZ1A, BTN3A1, DOT1L, FAM162A, MED11, VPS37B, CALM2, PDXK, TACC3, SPTY2D1, IRF7, SLC5A9, ARIH1, PSCA, ACAT2, CCNL1, OASL, TYROBP, ADD3, SLA, SLC43A2, SEL1L3, ZNFX1, KCNAB2, ACSL3, AZIN1, RNF10, ERN1, RAB7A, ARHGAP5, IRAK2, CAP1, MARCHF7, CCL3L3, UST, HSPD1, SLC44A2, GPKOW, HCAR3, PXK, KIAA0232, LIMA1, TREX1, ERP29, TBL1XR1, MAP3K14, CD83, PCGF5, MTCH1, NOLC1, MEFV, OAS1, GLA, TNFRSF10B, TNFRSF10C, ECE1, LGALS3, TLE3, FAM8A1, TCF25, P4HB, DDX21, FYTTD1, CEP83, CAT, CLASRP, EEF1D, CDC42EP3, LACTB, DYNLT1, ODR4, EMD, USP18, DACT3, STX17, MTPN, ATP5F1E, ST6GALNAC3, CUL4B, PI4KA, IFITM2, ACTR3, GPR82, CD22, S100A9, CHFR, ZNF554, YWHAZ, EVI2B, CD4, MFSD12, DDX60, SRSF3, LPCAT1, CHST7, APP, EIF2AK3, PCNX1, ATP6V1G1, GRB10, UBE2M, GADD45G, RNF34, CCL2, AQP3, USP10, SLC25A39, GPR155, STX11, HSPA5, DHX40, MYL12A, PARP12, MRNIP, HEXIM1, KLHDC8B, ANKFY1, SEPTIN4, SELL, MX2, CALCOCO2, PLEK, SBF1, HERPUD1, KPNA4, UBALD2, FAM184B, C3AR1, P4HA1, CNR2, ALOX5AP, MAP3K8, DNTTIP2, H3-3B, OAZ2, KDM3A, RAB2A, MXD1, ZNF684, PTGER4, PPP1R3B, RILPL2, ODC1, PABPC1, NAIP, SF3B6, ZFP36L1, TAGLN2, TMEM71, SAMSN1, HERC6, CAPZB, KLF9, PEAK3, CXCL2, TXNIP, DDX60L, ITGAX, MUC20, CWC25, HBA2, HLA-F, DGKD, ARLN, LRAT, RTP4, BACH1, TLR1, MTF2, TRAF3, HDGF, ADAP1, IL17RA, AIM2, DDX5, KHDRBS1, TMEM134, KCNMB1, SIRPA, CXCL5, PCBP1, FAM133B, BTG1, SAMHD1, PATL1, CXCL8, ING2, MANSC1, TNFAIP6, UBE2D3, RASSF2, STX4, MAN1A2, GPR132, MTMR6, GRIPAP1, CMPK2, BOD1L1, NKIRAS2, ITPKC, ATRIP, TRIM38, TNRC18, HDAC5, PPP1R15B, MORF4L1, CMTM6, CYTH4, RASSF5, PITPNA, S100A12, KRT23, FCGR2A, PIM3, CD300A, H2AZ2, EMC4, ATP11B, EVI2A, CLEC4D, C17orf107, PLIN5, MIMS1, CHD4, ANXA3, CDK2AP1, HNRNPDL, FOSB, RBM25, EGR2, DDX3Y, MT-CYB, B4GALT4, AMPD2, SH3GLB1, IGSF6, MFN2, MAP3K1, FNDC3B, CEBPZOS, TMEM123, SLC25A13, TPST2, LILRA6, HIVEP2, CAMK4, EMB, NAMPT, SLC40A1, ADARB2, TNFRSF10D, TRMT112, HNRNPC, TIMM10, PARP4, PGD, MAOA, IFI6, RAB20, IL2RG, CREG1, MAPK14, HGF, NCF1, PSME2, BCLAF1, WTAP, B3GAT3, HNRNPA2B1, DNAJC13, PIK3R5, AKR1C3, GYG1, BRD2, PBXIP1, ARHGAP26, HSP90AA1, TNFSF10, AGFG1, CYRIB, RYBP, ADGRE5, ATF7IP, NT5C3A, ICAM1, TFEC, ANKRD12, FGD4, LILRA5, UPP1, ENO1, KLF10, KYNU, MYO1F, IL6R, MPZL1, ZNF292, TLE4, TPR, EPAS1, HDDC3, VASP, SLC45A4, LST1, IRF2BP2, HSPA9, PGK1, IRF1, ITGAM, CFAP45, TMEM131L, DENND4A, BST1, PRRC2C, PECAM1, ABCF1, CNEP1R1, APOBEC3B, GAPT, SNRPD1, TNFRSF9, ALAS2, NCR1, IER2, BHLHE40, EVL, PPP1R15A, MS4A6A, EPSTI1, TRIM5, SRSF7, SIGLEC14, IL18RAP, UHMK1, SOD2, FBRS, NECTIN2
